Source: Rummagene, which extracts columns of genes from supplementary tables. Genes are given as human symbols even where the study used another organism, and not in the table's order.

Genes (8): C9, C2, C5, C4A, C6, C12orf57, C3, C7
Column: Table3.XLSX-DIFFs-Unnamed_0; Table3.XLSX-DIFFs-Unnamed_5; Table3.XLSX-DIFFs-Unnamed_10; Table3.XLSX-DIFFs-Unnamed_15; Table3.XLSX-DIFFs-Unnamed_20; and 7 more
Caption: Click here for additional data file

Paper: PMC8495321
